Source: Rummagene, which extracts columns of genes from supplementary tables. Genes are given as human symbols even where the study used another organism, and not in the table's order.

Genes (1757): SAP18 DAZAP1 AKR1B15 MOGS CRK VTN HNRNPDL SMPDL3B VCP RAD23B TMX4 HSPA5 HNRNPA0 P4HB RPSA ALDH2 EIF3A ASPH CCT5 GSTM5 ATP5MG DCTPP1 CCT6A MRPS25 DPT RPL32 ABI3BP PRELP RPS9 EIF2S2 RTCB ASL EHD4 ALDH1B1 CAVIN3 SF3B1 SDCBP UBQLN2 PDIA3 ABHD10 EEF2 GAA SERPINB1 RSU1 SCP2 DBN1 RAB1B PDIA4 CYB5B NDUFA2 ADK OLFML1 RPS10 OAT ILK IGFBP7 ACTG1 RHOA RPL18A HSPB6 GSTO1 EIF3F FABP5 CRYZ HDLBP EIF2S1 ORM2 HNRNPA3 IDH1 RAC2 HNRNPM RTN4 LRRC47 YTHDF3 LGALS1 PEF1 APOC1 SFRP1 HEBP2 PLIN3 PFKP TRAP1 GNG12 MARCKS ALDH16A1 MCCC2 USO1 CRYL1 HMGN4 TIMP1 RBP1 PHB1 CHMP4B RPL4 YWHAG CD59 SNRPD2 CBR1 VPS29 RPS20 LPP FGG PDCD6IP RPL30 STAT5A SOD1 PRRC1 SERPINB5 SF3B2 RPA3 BASP1 ACP2 SERPIND1 HNRNPK TMED9 TXN SLC25A6 LIPE TPM1 ARHGAP1 NDUFA5 LRP1 RPL7 TG CHTOP RPL19 ERMP1 AHNAK MATR3 CISD1 S100A11 EIF6 DSP DDB1 C1QA SAR1B TXNRD1 KNG1 ECI1 LMOD1 RPL7A RPL36A DYNLL1 MZB1 CZIB HSD17B8 GBE1 COL4A2 FBN1 TWF2 FLNA PABPN1 SEC61A1 PAICS CMBL RPL27 REEP5 TFG TPD52L2 RPS27L RPL28 POR COL1A2 TRADD YBX3 RALA SNX1 PON1 PDHB EIF5 LRPAP1 DDX39B NAMPT SNRPF PCMT1 ALDH6A1 ABHD11 STAT1 SGTA GSTK1 PURB PPP2CA FN1 AK2 ADD1 KPNB1 PPP1R9B HEXB TKT UROD GGT5 PNP RBM3 ERO1A ATL3 RPL36 RPRD1B EIF4B OSGEP NAA10 ASS1 TMED5 COX5A TBCA FAH VPS4B PCOLCE LSM2 CYC1 PPP2R1A ORM1 LAMTOR5 GALK1 CLTA ATP6V1E1 ACLY ARPC2 CAPN1 NPEPPS RUVBL1 NT5E CPA3 NMT1 NPM1 MSN SSR1 CLIC4 VASP ANXA5 RBM14 U2AF2 ESYT1 HSP90B1 BANF1 IST1 FMOD SPTBN1 GYG1 ASAH1 RPL37A NME3 AP1G1 PSMA3 PRPS1 SPARC NDUFV1 NTPCR PSMD6 DCD SERBP1 LUC7L2 PSMB6 ANXA2 HNRNPC COPE TLN1 TMED7 ACSL3 OPA1 COPG1 LAMC1 EFHD1 MT1X EDF1 RAB5C VAMP2 YWHAQ PTGIS PSMB8 RAB10 CISD2 RBM39 NES CSTB PDLIM2 GNAI2 NRAS CHMP2A PSMB2 SRM DCPS TOMM34 GSS RAB11B SLC25A10 DRAP1 WARS1 UQCRQ APOH JPT1 CRYAB GCDH CDH13 SGSH CCT7 CCAR2 ALDH4A1 C1QB SRP9 ACADM CHCHD3 TRIM9 SERPINA1 EIF2AK2 COX4I1 SPR PBDC1 ARRB1 ACTA2 PKM CSNK1A1 NDUFB9 RPL31 MPST CHP1 JPT2 TBCB TSTD1 TMPO SCARB2 PPA2 API5 SLC25A5 HLA-DRB3 RPA1 SUCLG1 UBA6 TUBA4A PPIA DPP7 NACA SELENBP1 PARK7 MYL9 MRPL12 NDUFA10 SRSF9 CPSF7 PEPD CNOT12 EFEMP2 CDH1 NUDT4 ECHS1 NARS1 PCK2 LCP1 H1-4 HDGF TARS1 AKR1A1 GSTM2 AGA ARL6IP5 NCLN TSLIG3B PUF60 EIF4A1 DDX5 RPL29 COASY IVD FKBP5 ELANE UBE2M PRKAR2A PRCP XPNPEP1 RPL17 NDUFA6 SERPING1 TAPBP MYL6 RPS27 PHPT1 CNBP NAPRT ACOT1 S100A4 YWHAH MRE11 ACTR2 CPVL TRA2A CPSF6 TOLLIP PSMA4 H6PD DSTN RPL10A GPX4 GLA CYB5A TOP1 SARNP TALDO1 HSD17B4 MAN2B1 EEF1E1 CANX ECHDC1 COL12A1 RPL35A H1-2 PTPA PPT1 SRSF7 ARPC1A ATP5PB YWHAE EIF1AX DYNC1I2 AK3 ACAT1 AARS1 SPTAN1 HSPA9 OLFML3 RCC2 HSPD1 LAMTOR3 GET3 NDRG2 RPL6 LRRC59 GSTZ1 AIFM1 S100B RPS3A PFDN2 SLC3A2 HRG S100A16 PSME3 COPS7A MYH14 COPS4 LGALS3BP SLC25A1 ACADSB RBBP4 ECHDC3 RPS2 PSMA2 ARHGDIB MIF EIF4A2 MYL12A PSMC1 ALDH5A1 PTMA LASP1 LANCL1 EIF1 TTLL12 TTR LMNB2 MTAP HADH RPL11 NUCB1 EIF3M PSME1 FAF2 SEPTIN11 LIMA1 NUDCD2 PGLS SEC23A TOMM40 RAB1A ATIC PHGDH ACADVL CLTB SORBS3 GNG2 SDHB CMPK1 TRAPPC3 NDUFS6 RAB3D GNA11 PSMD11 IMPA1 ETF1 COPB2 PDIA6 PEA15 PPIB PRMT5 SORD ANG FARSA DCAKD PFKM LYPLA1 EFTUD2 TIMM44 DPP3 QDPR SNRPA COL5A2 F2 PREP COX5B ARF5 ACO2 COMT EPPK1 PRNP TMEM43 NID2 MRPS23 MRPL49 BLVRA CAST GBP1 ANXA3 NDUFA13 GSTM3 SFXN3 UBE2L3 ATXN2L TPT1 DDT SF1 ATP2A2 OXSR1 CRIP1 PGRMC2 UCHL3 COTL1 ARF1 RPS11 PARP1 SRI NOP58 VCAN FAU SLC25A11 MTCH2 THYN1 NUDT21 SEC22B BCAP31 FASN AHSG COL6A6 XRCC5 SNRPD1 C9 PDCD10 TARDBP PCBD1 ETFA LTA4H TRA2B GSTP1 LAP3 TUBB6 MAT2A ATP6V1F LMAN2 NDUFS5 MYOF FTL TPM4 TPSAB1 DBI PSMD3 TACSTD2 CRTAP TUBB LONP1 PRPF8 EPB41L2 RPS17 RAP1B PIGR EIF4EBP2 GART SQOR DCXR HNRNPU CHMP1B SNRPA1 RPL13 CPPED1 ACY1 SH3GLB1 SERPINH1 C4A HMGB2 GSR GMPPA EIF3H RCN1 HLA-B C8B SERPINB3 TMSB4X PON2 CDC42 PARVA PSMC6 NUMA1 RPS19 PLD3 C4B S100A13 AIP AEBP1 COL1A1 ACTN4 DNM1L BGN RPL26 PSMF1 HDGFL3 MGST1 HBA1 PLEKHO2 RPL22 DEFA3 XRCC6 DCN GATD3 HP1BP3 PRDX5 PSMB3 CFI DHX15 ACOT9 EEF1D CYCS FBLN1 CKAP4 MACROH2A1 SRSF3 SLC4A1 CALD1 DDX42 LAMTOR1 TMED4 TSFM OTUB1 ATP5F1D HNRNPH3 CPQ KCTD12 SYNM HSPH1 SSR4 LMNA RPL36AL AZGP1 GNB1 VARS1 COL18A1 MAPK1 CRKL AKR1C3 PA2G4 ASPN DNAJC8 MGMT AOC3 CTSD EHD2 ITGB4 LSM6 APRT APOA4 UBL4A A2M TMED1 NADK2 COLGALT1 ETHE1 FKBP10 DAG1 RAB35 DNAJB11 TPM3 IFI30 CCDC124 DDAH2 CAPZA2 PODN RCN2 LRG1 SUCLG2 UPF1 GRB2 MYH9 MDH1 NIT2 NUCKS1 TUFM GNL1 RPN2 IARS2 ALAD ERP29 RPLP1 SRSF6 COX7A2 ARPC3 AK1 SRSF10 DCTN2 NASP NDUFA9 EIF3D CALB2 RNPEP RANBP1 EIF4A3 QKI SCPEP1 CTBP1 GLUD1 NAXD NUDT16L1 TXNDC5 METAP2 COL6A1 MYO6 OGN VPS35 S100A6 SEC13 GLOD4 PCYT1A PPA1 ACAD9 ECH1 RANBP3 TRMT112 AP2B1 SARS2 ARHGDIA DEK DBNL NONO PSMD8 PFDN6 STAT3 SNX9 TAX1BP3 MAGOHB MARS1 CAPZB H4C1 FAHD2A VPS26A CALML5 HS1BP3 RPS15A H1-3 TXNDC17 SEPTIN8 UQCRFS1 CSNK2B BTF3L4 SAR1A VIM ARL1 ETFB AP3S1 ELOB RPS7 EXOSC4 CFB HLA-DRA RPS23 PSMB1 ACTB PDAP1 CD34 RNASET2 DPYSL2 H3-7 H2BC14 MDK EPRS1 DDX17 TNC HK1 SFPQ ACSL1 EZR PLS3 VBP1 RPL5 MOB1A SLC25A3 TSNAX TGFBI RBM4 SEPHS1 NDUFS2 ATP5F1C FBL VAT1 HMGN3 MAOB COL6A3 DGLUCY HSPB1 PCNP CCT8 UBA1 TPPP3 TRIM28 TIMM9 RARRES2 EIF3I SUMF2 MTDH RBBP7 LBP GNPDA1 DDX6 CSRP1 EIF3K SOD2 UQCRC1 DIABLO SDHA S100A1 UBE2N DAD1 TCP1 SMC1A S100A8 NEDD8 HBD PGK1 HSP90AB1 MARCKSL1 HSPG2 ADSL NAXE RECQL MRPS9 HNRNPR STX12 UFL1 IDH2 CALR CAND1 BAX MGP LMNB1 PFDN5 RAB6A COPS3 H2AX CS DPM1 ATAD3A RPL18 H1-5 GCA DDAH1 MTHFD1 OGDH GLUL NDUFB10 CDK5RAP3 G3BP2 FGA CLPP PPCS SSRP1 SNRNP70 ATP5PO GLRX CAT CNPY2 AGT OLA1 NME2 AMBP FBLN5 PRKCSH UFM1 DUSP23 ATP5F1B MNDA PHF5A TXNDC12 RPN1 NDUFA8 DDX3X TPP1 GGH ACTR3 FUS MFGE8 RBM8A TUBB4B PLIN1 SNRPB2 DCTD MCRIP1 RPS5 PSME2 APCS NIPSNAP1 MYLK IL4I1 ARL3 EIF3G ADIRF ZYX ERH PALLD LTF VCL FHL1 NHLRC2 CYGB MECP2 PRKDC COPB1 LSM8 SF3B3 PRDX2 RAB8A AZU1 TWF1 SERPINA6 ILF3 KGD4 CCT3 UFC1 HINT1 APOA1 PSMC2 FBLN2 GPX1 NAP1L1 RCN3 TYMP FGB RAB21 CUTA HIBADH PGRMC1 GANAB CPNE1 ATP6V1B2 EIF4G1 COL6A2 CTSZ UGP2 S100A9 IMPDH2 EWSR1 GFPT1 TCEA1 CAVIN1 LGALS3 GLO1 CKB ADRM1 PSMD12 HSPA1B HPX EIF3L SCFD1 CORO1B SF3A1 THUMPD1 LGALS7 ALDH18A1 TUBA1B BID SNCG TUBA1A PGM2 PSIP1 HMGN1 CFH SF3A3 SNRNP200 CBR3 COX6C UQCRB UBE2L6 PAFAH1B2 TST PSMB9 RPS3 PLXDC2 MYO1C SEPTIN9 SRP14 HLA-DQB1 SUMO2 ARPC5L MRPL38 PSMB5 ITGAV CST3 EMD CAVIN2 TIMM50 SRPRB FABP7 CRABP2 PSMA6 RPS27A MANF KRT18 HNRNPA1 SFN APOL2 PLG GARS1 MAP2K2 RALY CCT2 CNDP2 CYB5R3 SMARCC2 FERMT3 YARS1 MBNL2 EEF1B2 PSMD1 PRKRA RPL23A EIF2S3 TUBB2A TMED10 EFEMP1 PMVK COL17A1 ELOC RPL14 SLC25A12 EFHD2 CD36 DDX1 AGO1 ARPC1B BRK1 PPP1R7 RPS12 CAPRIN1 PAFAH1B3 NME1 LHPP PSPC1 GRHPR LXN SERPINB6 LAMP1 APMAP CAMP HMGN2 ELAVL1 ALDOC APEH PML UQCRC2 UQCRH CALM3 EEF1G TIMM8A XPO1 RAB18 DNPH1 RAB5B GLIPR2 CBFB RPL12 PURA NDUFC2 PFN1 CRIP2 ACP1 TIMM13 SUCLA2 RACK1 DYNC1H1 PTGES2 ATP5MF PRPF19 SEC61B BOLA2 JCHAIN FARSB NNT CRABP1 GLB1 SUB1 ALDH1A1 ITGB1 PRDX1 APOD TBL2 YWHAB YBX1 BTF3 PRMT1 HSPA4 LAMP2 MFAP4 RPS28 GOT2 JUP PAK2 ANXA1 CNPY4 LDHB CD14 FKBP4 COL15A1 H2AZ2 SEC11A FTH1 SLC25A24 H1-10 SNRPG EHD1 DUSP3 LYZ LGALS9 ALDH9A1 FDXR RAB8B HNRNPH1 UBE2I BPNT1 FBP1 AKR1B1 ABHD14B CALU GNB2 WDR77 RPS24 TBL1XR1 HSD17B12 KHSRP GCN1 PTBP1 SERPINB9 ANXA6 PHYHD1 AHCY ANXA11 GC SYNGR2 SERPINF1 RTRAF MSI2 NSFL1C STARD10 C3 SET C1QBP H2BC1 PGM1 HMOX2 GAPDH PABPC1 GNS CBX1 CA2 SHMT2 ALDH7A1 RUVBL2 CORO1A IQGAP1 COQ8A SH3BGRL LRPPRC COPS2 TF HIBCH APOA2 SEPTIN2 DNAJB6 PCNA ARL8B CTSG ACOT13 DHRS2 ME2 COX6B1 KCTD14 TAF15 SDF4 UGGT1 FAHD1 PGM3 CTNNA1 ARFIP1 FN3KRP RPS6 PHB2 ACTN1 RARS1 RRAS2 PDLIM5 NSUN2 NDRG1 ALYREF CTNNB1 GPI PDHA1 ATP5PD RPS4X NIPSNAP2 COPS5 PLPBP AHSA1 CMA1 CAB39 HSPA8 SRSF2 ABCE1 SYNCRIP RNH1 PPP2R2A IMMT RPL23 CSTF1 UGDH F13A1 CBX3 NSF CLIC1 GPD1 ENO1 DNPEP CSRP2 EIF3C MCAM CHDH PSMA7 RRBP1 HSPE1 HYOU1 SPCS2 MX1 SARS1 GPX3 MYG1 HLA-DRB1 TPI1 NUTF2 HSPA12A HSPA2 PCCA NOS2 TECR TOMM22 PSMC5 MRC2 SNRPD3 AIF1L EPHX1 NSDHL TES ISOC1 NID1 EIF4H SKP1 CA1 PTMS DDRGK1 PGAM1 CALML3 DHX9 KRT1 HNRNPUL2 SND1 ADH5 AGR2 LIN7C AKAP12 PRDX3 MAPRE1 HADHB NDUFA12 GDI1 RPS15 PAFAH1B1 LSM3 NHERF1 SNX3 AFG3L2 MDH2 CTTN SH3BGRL3 PDLIM1 ARSA PSMA1 BZW2 COXFA4 FLNB RPL13A C8G PPP1CB FKBP2 PDLIM7 DPYSL3 SUN2 RPL34 PSMB4 CTSC PSMD13 STT3A SCCPDH PCCB DES NIPSNAP3A TOMM70 CFL1 COPZ1 COMMD9 UQCR10 TAGLN2 FTO SLC25A13 FKBP3 COPA CAPG PSAP SERPINC1 CAPZA1 RAP2B ACTR1B DYNLRB1 LGMN ENSA CKMT1A PABPC4 RAB14 ACO1 PEBP1 CLU LEMD2 SSBP1 RPL38 A1BG DPY30 ATP1B3 NDUFS1 STIP1 SBDS USP5 SNRPN CD99 TMEM109 HCLS1 DLST TSN NNMT HMGA1 ERP44 HUWE1 DNAJB1 HPCAL1 ITGA2 TKFC GGCT VAMP8 GIPC1 SUSD2 IPO7 RPS25 ATP5PF RBMX G3BP1 CLTC GFUS LAMA5 PYGL ATP6V1G1 CNN2 HP MPO HNRNPL PC APOE ACAA1 HNRNPH2 RAC1 PSMC4 ISYNA1 EIF4E EIF3E TXNL1 CDV3 ACTL6A USP14 STOM DLD ACTR1A ATP5ME XRN2 UBXN1 ABCF1 MESD PDLIM4 PADI2 H3-3A ACADS PGLYRP2 TMEM181 PDCD6 TGM2 GMPPB NPC2 NAPA S100A10 SERPINF2 TIAL1 TOM1 TINAGL1 PRDX6 CDIPT HNMT MTPN HSP90AA1 UBA2 ARL2 TCEAL5 ANP32A RPL24 PRKAR1A PRRX1 H1-0 IDH3A EGFR UBQLN1 SRSF1 CNN3 STMN1 SF3B6 RPS14 NAE1 MACROH2A2 COL4A1 PFKL RAB2A PRKACA UCHL5 AGRN CAMK2D DDOST PALM RPL10 SMARCA2 ATP5F1A CTSB ERAP1 HMGB1 UBE2V2 PRXL2A HDHD5 PNN FEN1 MXRA7 TOR1AIP1 RPL27A PIP YKT6 TUBA1C SNAP23 DUT NUDT5 NCOA5 TNXB SAA4 HLA-A SH3GL1 COA3 GMFB RRAS HNRNPUL1 HSD17B10 HDHD3 BDH2 SNRPE SLIRP PLTP SEC31A VDAC1 SAMHD1 HTRA2 RPS21 SRRT RPL21 FUCA1 CORO1C RBMXL1 IGLL5 GDI2 ARPC5 MT-CO2 ITIH2 PLIN4 KPNA4 TIMM8B PPP1CA CAPNS1 SORBS1 CMAS BAG2 RPL3 HACD3 BST1 IARS1 LSP1 WDR1 TFAM LMAN1 CAV1 PCBP1 YWHAZ ARCN1 DHRS7 MFF PTX3 MVP PTGES3 CPT2 POLDIP2 MAT2B PDXK CP PDCD5 RTCA EMILIN1 PIN1 SNU13 TMSB10 RPS29 CFD PSMD5 NDUFS3 ST13 NQO1 CSNK2A1 RPS8 PNPO GOT1 PDCD4 SAE1 ILF2 TMED2 MYDGF RAN VAMP3 RABL6 SNX12 CTNND1 HADHA TMX1 APEX1 NDUFB7 COL14A1 SSB AP1B1 COPS6 FOLR2 DERA DARS1 PACSIN2 BUB3 RO60 DYNC1LI2 ACAA2 PSMB10 LAMTOR2 SERPINA5 CDC37 COL5A1 VAPA RPS26 OXCT1 CYRIB SNX2 CNN1 PPM1F HBB OCIAD2 CHCHD2 HNRNPA2B1 STOML2 PSMB7 PGD MAP4 AKR7A2 DNM2 SOD3 FDPS ALDOA PTPN6 PTGR1 ARF4 RPL15 LDHA STX7 NAP1L4 KHDRBS1 SFXN1 HEXA STK24 GAR1 POLR2H CTSA ARF6 PAXX ADH1B RBFOX1 CPNE3 VAPB NDUFV2 BLVRB ACTC1 PCYOX1 U2AF1 HNRNPD AP2A1 GIMAP4 BACC1 NANS ZNF207 RPL9 CSTA CD44 HPRT1 RPL8 PRDX4 HARS1 PYGB PSMC3 MICOS10 HNRNPAB CYB5R1 GUK1 NAGA MFAP5 PSMD2 NIBAN2 DNAJC9 ISOC2 SAMM50 PCBP2 ADPRS LARS1 LYPD3 ESD QARS1 DENR RPLP0 G6PD FSCN1 DECR1 NDUFB4 H2BC21 MYH11 BAG6 ALDH3A2 UBE2K HEBP1 S100A7 PSMA5 THY1 MCM3 EIF3B RPS16 ANXA7 SERPINA3 PSMD4 ISLR TMT1A ANXA4 ATP1A1 PSMG1 RBP4 BZW1 HINT2 MAOA FABP4 RPS13 LETM1 GPD2 FAM120A LAMB2 WHAMM FKBP1A CD81 GNAS LUM HNRNPF FH CAPN2 CCT4 CAP1 GUSB ANP32B BKGD ARPC4 RPL35 WASF2 VWA1 BCAM SRP19 RAB7A COL3A1 VPS25 RMDN3 KARS1 EML2 VDAC2 EIF5A DRG1 ATP6V1A PDP1 B2M PLEC TPD52 ACAT2 PYM1 SYNJ2BP ANPEP ITGA6 TAGLN PYCARD ITIH4 ERGIC1 ITIH1 RPLP2 GMDS SCRN2 H2AC20 SEPTIN7 TMEM119 NUCLEOLIN TMOD3 FUBP1 CIRBP NAGK RPS18 EEF1A1 CTBP2 AK4
Column: Table_1.XLSX-ACC_VS_ACCN-Gene_Name
Caption: BL-TNBC and adjacent normal tissue, and 307 DEPs were quantified from ACC and BL-TNBC (**Supplementary Table 1**)  All the quantified proteins and DEPs of ACC, BL-TNBC, and adjacent normal breast tissue  Click here for additional data file

Genes (1486): NSF PPP1R9B CD59 PSMB4 GCN1 SNRPD3 SOD3 PDP1 MCM3 SERPINF2 NOP56 CAPZA2 BKGD SOD1 EIF2S1 RPS25 CDC37 VPS35 SKP1 CKAP4 EIF3E PFKL ATP5F1B DDAH1 FAM120A CD44 BANF1 FBN1 CRKL APOA4 CHDH PRKRA COL1A2 SBDS DECR1 HSP90B1 MTAP GDI1 CDK5RAP3 H6PD TALDO1 U2AF2 DDAH2 RAB5C RAB27A MTHFD1 PDCD5 ATP5MG BZW2 OGDH HLA-A SERPINA6 EDF1 SRSF1 ACTA2 GRPEL1 PSMA5 DPP3 RNH1 CDH1 ABHD11 COPS5 GPI SEC22B SEPTIN11 PCCA AIFM1 SAMHD1 DDX5 HNRNPDL PSMA4 PSMD6 TXNDC5 SF3B3 OLA1 HSPA4 ESYT1 SAR1A BUB3 RSU1 EHD4 CCAR2 NIPSNAP1 H2AX TUBA1A FKBP2 ANG NANS LUM KARS1 LRRC59 AHSG TLN1 LAMC1 PPM1F HEXB GC WHAMM AMBP ACAA1 CYB5R1 EPHX1 SNRPD2 COL5A2 LTA4H RPL32 RBM14 HIBADH CRIP2 PADI2 RARS1 UQCR10 PARP1 NIPSNAP3A FH PDHB DYNLRB1 PRELP BTF3L4 NME3 ACO1 PSME1 MOGS SELENBP1 TARDBP GMDS CBX5 RAB1B PBDC1 ACTB CTSZ RBBP4 SNRPA1 LGALS1 SNRPE HSPB6 HMGB2 HBA1 QKI SLC25A12 PML ATP6V1G1 RTCB LIN7C CBX3 PSMD11 COPS2 GBE1 CPT2 GSS HSPA8 PDIA3 PON1 RAD23B TMED9 LSM8 ACTR3 CD14 VCP FUS EFTUD2 COX6C FABP5 NARS1 RAB1A NME2 KRT1 PTPA JUP CA2 H1-10 PLIN4 RPS18 BASP1 ANPEP SMC1A PHB1 CNN2 HDAC2 SART3 ACTR1A LAP3 SF3A1 HNRNPA1 HNRNPF PIGR RPA3 AGR2 TGM2 RPS4X PFDN5 NAP1L4 ITGB4 ERAP1 HNRNPD ARHGDIB EPPK1 CALM3 XRCC6 SAMM50 SNX12 RAB14 S100A11 RPL28 ASPN DUSP3 MT1X PLEC CALR HNRNPM H3-7 PGK1 H2BC1 APOA2 LXN SFXN3 RAP1B CFL1 HP PALLD RMDN3 TOMM22 LAMP2 STAT3 PA2G4 ETFA MTCH2 SLC25A13 COTL1 ALAD ADIRF SUB1 HMGA1 RPL6 ATP2A2 RPS3A CTSG PTGR1 RPS26 PCCB APOB EIF3H HADHA KNG1 TES NNMT PGM2 TXN PSPC1 PLD3 TXNL1 SF1 YWHAB ERP44 DPM1 SEPTIN2 LSM3 SRSF6 MBNL2 ECHDC1 RTRAF RCC2 ASS1 EIF3F RPL36 SCFD1 CCT3 PLIN3 MYO6 CLTC ECHS1 STIP1 CDV3 CDC42 PRKAR1A TG SNX2 CCT8 TMX4 VDAC2 IPO7 LRG1 KHSRP WARS1 ALDH7A1 VIM CAPNS1 SUCLA2 ENO1 RPS12 ADH5 IST1 CMBL PDLIM1 RPN2 CYB5A RAB7A TMX3 RPL7 TXNRD1 G3BP1 RPL21 GAR1 COL3A1 PYCARD DES PRDX1 RPLP2 SERPING1 SERPINH1 SPCS2 STMN1 PTGES3 NDUFA12 QDPR TXNDC17 DEFA3 S100A9 EEF2 HACL2 SF3B2 NDUFS2 PEF1 ECH1 HMGN1 PRPS1 APCS CISD1 MGST1 BLVRB RPL13A SEC31A C8G RPLP0 ATP6V1B2 VTN CFI HYOU1 IARS1 LRRC47 IDH1 SRRT CNDP2 MSN NDUFA9 XPNPEP1 TPP1 TMED7 RPL34 CAND1 RPL26 DLAT HLA-DRB3 HSD17B12 DLD CBX1 HSPA1B NAPRT ILF3 VASP ACAT2 SAR1B ANXA11 PSMD2 MRPL49 SPTAN1 AK3 CAVIN1 NID1 MACROH2A1 FABP3 DDX6 CTSD SULT1A4 ANXA3 CORO1C LAMP1 IQGAP1 LAMA4 RPL15 DEK FAHD1 HSPA9 LASP1 SSR4 LGALS3BP EIF4A3 ATIC BLVRA PTGES2 UFL1 RAB18 SHMT2 PABPN1 SRP68 RPS6 RPL35A AK4 DYNC1H1 DHX9 LANCL1 OXSR1 PCBP2 PSMB1 ACTR2 DDX17 UQCRH HSPG2 GAA PIP4K2A ASPH COPS4 TPT1 COL6A2 DDX39B ATP1B3 PCK2 RPS15 H1-5 GMPPB MAT2A GLUD1 PGLYRP2 GNPDA1 GSPT1 HSP90AA1 HADHB ILF2 RPS27A SDHA RRBP1 RTN4 CYB5B CHCHD2 HPRT1 PHGDH ACTN4 ISYNA1 PRPF8 CAB39 HPX ALDOA CCT6A CSRP1 LDHA CFD RECQL ITIH2 MRPL12 ERP29 GLYR1 RPS7 ATP5F1C DYNLL1 EIF4A1 SRSF7 WASF2 GRB2 OGFR UGP2 HNRNPK HMGB1 RUVBL2 GOT1 GPD2 NMT1 TSLIG3B ETF1 GNS CTSA MIF H2BC21 DARS1 SCRN2 SLFN5 EIF4H HSD17B4 MVP ARL1 TTLL12 PSME2 RPL12 EIF1AX HK1 CES1 RPL5 GART CNN3 GNAS MAPRE1 PDIA6 HNRNPC H1-2 CRABP2 GTF2I AKR7A2 EWSR1 NPC2 RPS10 ACADVL ARPC1B ARF4 LAMB2 FN3KRP ATP6V1F HRG MAOB PEBP1 THUMPD1 MGP RANBP1 PSMA6 S100A8 CAVIN3 PRDX6 PDCD4 RPS11 CYRIB HBD PPP1R7 RPL23A ILK AHNAK STX12 USO1 CNPY2 THYN1 DKC1 PPM1G DPYSL2 NDUFV1 NPEPPS GRHPR MYL12A SF3A3 RBM8A C1QB NRAS DNAJC8 HINT1 SRPRB S100A10 CAPG RPL31 VPS29 TSN ALDH1A1 ACTN1 HLA-DPA1 ABHD14B LTF CTNNB1 CFH ARPC4 NAPA CLTB HLA-DRA PSMD13 AK2 PGM1 RPL23 TARS1 YKT6 EIF4A2 PSMC2 DCN EHD2 CLTA COL6A6 CHMP2A COPA HARS1 ARF6 RPL18A COX7A2 GSTK1 COPB2 GET3 SLC25A24 IFI30 UBA1 EIF3L USP14 MMUT DDRGK1 HSD17B10 HPCAL1 PGRMC2 TWF2 VBP1 ORM1 EEF1D RPL30 GPX1 SF3B1 AKR1B15 API5 UQCRC2 ATL3 EEF1B2 UQCRFS1 UBE2M MX1 SUCLG2 TAF15 PRKAR2A SEPTIN9 LHPP PTBP1 ACLY ITIH4 ANP32A LSM6 LUC7L2 ATP6V1E1 RPS9 PYGL C4A B2M CYC1 FGG RHOA MAP4 VCL ARHGDIA RPL36AL TTR GFUS NDUFB9 ACAD9 GGH MTDH MCM6 CCT7 CRK NDUFA10 TAP2 GOT2 EIF6 OPA1 WDR1 SRSF2 CRIP1 NES ADH1B RCN1 MYL6 ARPC5L SMC3 PSAP ADK NAMPT H2AC20 PURB EFHD1 SSRP1 OGN ELAVL1 SNCG OLFML3 PSMC5 PTMS SLC25A4 ATP5F1A KPNB1 FKBP10 TOMM40 GGT1 STX7 SGSH HP1BP3 SERPIND1 MATR3 FMOD RBP1 UBQLN1 SARS1 MARCKS COL14A1 A2M FKBP1A DDOST NPM1 NAXE RPL3 PLG CBR3 BGN RPL14 UFM1 PRCP TST NACA RAB3D COX5A LDHB PRKDC PLXDC2 BDH2 CPNE3 GNG12 ITGA6 RAB10 LIMS1 FAU MRPS23 HDGF FBLN5 FASN ARL6IP5 DPYSL3 DNAJB1 CPSF6 PRKCSH MAP2K2 NQO1 COASY TUBA1B PUF60 MTPN ANXA4 NAGK HSPA2 EIF5A TYMP FBLN1 SNRNP200 MFAP4 UBE2N SFXN1 ATP5F1D NDRG1 TPD52 EMD FAHD2A ERMP1 FLNA PLS3 EEF1G SRP9 SERBP1 BAG6 RPL19 LARS1 EIF3G CMA1 TMSB4X SAP18 CORO1A GLO1 SDHB AKR1C3 DDX42 ARHGAP1 DDX1 PLIN1 TECR SURF4 NASP LRPPRC S100A7 PRDX4 NDUFS3 LGALS3 PRKACA RPL38 CCT4 CKMT1A SEPHS1 ALDH2 TMED4 UBE2V2 BST1 SFN CHCHD3 NDUFV2 SH3GLB1 IVD MNDA PPIA COL4A1 MUC1 KHDRBS1 PPA1 MYOF SMU1 QARS1 EIF3B SYNM A1BG LRP1 NDUFA13 GSTM5 GYG1 TUBB4B PURA NSFL1C GDI2 NOP58 AP2B1 MGMT STT3A TXNDC12 RPL27 EPRS1 ALDH18A1 TUBB2A PSMA2 HNRNPA2B1 RPS21 ANXA6 DUT H2AZ2 LMNA HADH NIBAN1 PDCD10 HNRNPA0 CCAR1 UQCRC1 SLC25A1 PSMA7 PCOLCE EEF1A1 MAGOHB RBM3 TNC PRNP EHD1 COL12A1 SNRPB2 CYFIP1 EIF3K PAFAH1B3 H4C1 RAB2A SEPTIN8 LIPE PTPN6 FUCA1 RPL11 CBR1 MCCC2 PGLS MSI2 ALYREF SLC25A11 AGT HNRNPUL2 FARSB ARPC2 PEPD TCEAL5 TPD52L2 RBM39 EIF4B FTH1 GATD3 GNAI2 H1-4 SLIRP ARPC5 DDX3X DSP ALDH1B1 RPLP1 PPP2R1A SEC23A KRT18 PRPF19 PFKP LBP SPR RPSA GFPT1 MECP2 TKFC TUFM RPS17 PSIP1 H1-3 LMNB1 DAZAP1 PARVA IARS2 RPN1 LEMD2 SERPINC1 FBP1 PCNA GMPPA UBA2 SLC25A10 PCYOX1 PDS5B PGD PSMC4 RPL10 SERPINB5 NUCB1 TPM1 SH3GLB2 CS SNX1 DDT DERA ACADSB MAN2B1 MAT2B CPVL ACADS FBL GLOD4 HNRNPH1 HDGFL3 EIF1 MANF RAB6A OXCT1 ELOC F13A1 XRN2 SNX5 VAMP3 SERPINB6 NAP1L1 CTBP1 EIF3A PSMD5 ARRB1 APOH CA1 DCPS CST3 PPP2R2A MYCBP RPL37A LAMA5 HLA-DRB1 HIBCH PEA15 ALDH3A2 OLFML1 AKR1A1 SERPINF1 H2BC14 ME2 MT-CO2 ANXA5 ACTR1B SH3BGRL3 ALDH4A1 FKBP5 CRYAB UGDH CTSC COPE TSTD1 TMPO PSMC6 CDC5L SNU13 ALDOC TRIM9 GNA11 TMEM109 PRMT1 SRM DSTN SERPINA3 KYNU NHERF1 EIF3D S100B POR LMNB2 ALDH9A1 HMGN4 ETHE1 MYH9 ATP5MF RAB21 RCN3 APOA1 CCDC124 DCTN2 RAN PPT1 PSMD1 C1QC TMED2 RPS13 RAC1 PAICS HEXA FN1 HSPB1 TIMM9 HNRNPL ANXA7 EIF2S3 PSMA1 SQOR TPSAB1 TRIM28 CAST SERPINB1 CAPZB HNRNPU DLST ATAD3A PPP2CA ADPRS PRDX2 RPL35 SNAP23 TWF1 LAMTOR1 CAT MDH1 PCMT1 ARFIP1 PSMB2 EIF3I CAPN2 ACP1 TGFBI NSDHL SSB TRA2B SNRNP70 FLNB SARNP ETFB RPS19 CDH13 CAPN1 CSRP2 SH3BGRL PKM GMFB ESD TINAGL1 PTGIS CALML5 DNPEP VWA1 ACAT1 EML2 VAPA TPM4 TMEM43 TMEM181 NUCLEOLIN PHB2 ASAH1 ARPC1A C1QBP MDH2 ACADM PMVK TBCA SRP14 GGT5 GLRX YWHAQ PRMT5 COLGALT1 ZYX ANXA2 STOML2 S100A4 RPL8 NDUFS1 RAB5B GNB1 EZR GPD1 SCP2 ACOT13 CAPZA1 ADRM1 ATP5PB TRAP1 ARF1 ANP32B UPF1 CTNND1 CNPY4 CFB NDUFA8 COPG1 BZW1 ARL3 PSMB5 HEBP2 ST13 ITIH1 COL1A1 MPO AOC3 HNRNPA3 COL18A1 PFDN2 ACAA2 CSNK2A1 ACOT9 PYGB VCAN ORM2 YWHAE RPS2 ERH CKB AHSA1 LCP1 MRE11 S100A6 SYNCRIP PDLIM5 YWHAH ZNF207 EIF2S2 ASL XPO1 SAFB GPX3 RBMX TIMM13 APMAP IFI16 MFAP5 RPL36A COL4A2 DNM2 LMAN2 PSMB3 CPA3 PSMD4 ACOT1 REEP5 AP2A1 RPL27A EFEMP1 PPA2 RPS15A CTNNA1 VPS4B TOLLIP FBLN2 TOR1AIP1 TFAM LONP1 MYL9 SRSF9 PSMB8 HSPH1 RPS5 HLA-B RPS3 CHMP4B ELOB ERLIN2 GCA CNBP SRSF3 DPP7 CYB5R3 LYZ FHL1 YBX1 S100A13 RAC2 NNT AARS1 PSMD3 PFN1 SOD2 EMILIN1 PCYT1A OTUB1 YARS1 DNAJC9 CHP1 RPL24 CAP1 XRCC5 RPS16 GNB2 NDRG2 DIABLO STOM SNRPD1 IDH3A OAT UQCRB TIMM50 DCXR SLC25A5 ATP5PD APEX1 CAV1 DBI AFM FTL RPS27 PSMC1 PDCD6IP ATP6V1A HNRNPR FGA AK1 SAA4 COL15A1 STAT1 SUN2 MAOA P4HB IDH2 SEPTIN7 ACTC1 KCTD12 CTTN RPS28 RSL1D1 USP5 FUBP1 COL6A1 SERPINA5 PIP VPS26A PGAM1 SSBP1 ATP5PO RPL18 RPS23 CDIPT CSTB SLC25A3 H3-3A ECHDC3 AKR1B1 FSCN1 CPNE1 CALU TIAL1 PDCD6 APOC3 PPP1CA SNRPA SORD NIBAN2 GANAB EIF3M DGLUCY CCT5 PC FKBP4 PSMA3 DAD1 CALD1 UGGT1 H1-0 PGRMC1 PARK7 TUBA1C GLB1 RCC1 DRG1 UBE2L3 HSPA5 EIF5 ACSL1 HNRNPUL1 SCPEP1 RUVBL1 CD81 GARS1 COL5A1 PABPC1 TOP2B PFDN6 TMED10 MYLK LGALS9 MFGE8 PTMA PDLIM7 PDXK SRI ENSA DPT SLC4A1 AZGP1 THY1 LMCD1 CNN1 C4B PSMC3 TUBB6 ARL8B TF GSR NSUN2 ARPC3 RPA1 CYCS RPS8 DNAJB11 HDLBP SLC25A6 RPL4 PDIA4 ABCE1 CANX NUTF2 FAH CLU AEBP1 NUDT5 LAMTOR2 C9 AHCY TKT GAPDH TPI1 HSPD1 UBQLN2 NONO ATP5ME SUSD2 SNX3 APRT TCEA1 NME1 SPARC NIT2 NIPSNAP2 ANXA1 TPM3 CUTA FEN1 SSR1 APEH CPQ PHPT1 DHX15 F2 PCBP1 CLIC4 GSTO1 COX4I1 FGB RPL13 MACROH2A2 CLIC1 ARCN1 TAGLN YWHAZ CORO1B CP PSMD12 GSTP1 APOE PPP3CA SEC11A NUMA1 SNRPN ISOC1 HEBP1 CMAS RPL9 ITGB1 SEC61A1 RALY GIMAP4 IGLL5 NAXD SERPINA1 PNP TRMT112 TAGLN2 RPL17 CCT2 HNRNPAB CSNK2B RPS24 SERPINB9 AGRN EIF3C DHRS7 C3 YWHAG RAB11B RALA NUDT21 EPB41L2 RO60 RACK1 NT5E ADAR LYPLA1 HSP90AB1 COX5B S100A16 RRAS COPS6 RPL22 HNRNPH3 RPL10A TMT1A PPIB MAPK1 MZB1 CTSB DNM1L HSPE1 VDAC1 NUCKS1 TCP1 TUBA4A FARSA GUSB RAB8B RPS14 TUBB COPB1 SCARB2 BCAP31 GCDH TIMM44 SET RPS20 SFPQ CRYZ PRDX3 G6PD MYO1C VARS1 PDAP1 FABP4 ALDH6A1 PRXL2A COL6A3 DCTPP1 TOP1 TFG COMT U2AF1 PSMB6 JCHAIN LMAN1 PDHA1 HBB MPST APOD ACSL3 EIF4G1 SPTBN1 MUC5B IMMT IMPDH2 SND1 TRAM1 DBNL ECI1 VAT1 HNRNPH2 NDUFB10 PRDX5 ACO2 MYDGF ATP1A1 DDB1 RBM12 PPP1CB TMED1 CIRBP TSNAX COX6B1 FKBP3 CAMK2D CMPK1 RNPEP RPL7A PSMB9
Column: Table_1.XLSX-TNBC_VS_TNBCN-Gene_Name

Paper: PMC9366086 (part 1 of 2)
